Gene lists read by software from the paper's tables and supplementary files (Rummagene). Names were converted to human gene symbols, whatever the organism studied; row order is not kept.

Genes (8): IL27, CD14, IL23A, IL22, PPIA, IL17F, IL17A, TBP
Column: fvets-07-00108.nxml--Cytokine
Caption: removed the MDMs from the plate surface as well. The CD3 and CD14 primers (**Table 2**)  Taqman primer listIL-22IL-17AIL-23AIL-17FIL-27IFNgCD3dCD14PPIATBP

Paper: PMC7089878
